Paper: PMC6166674
Source: Rummagene, which extracts columns of genes from supplementary tables. Genes are given as human symbols even where the study used another organism, and not in the table's order.

Column: 132733_2_supp_163419_pbc35w.xlsx-Becker_Table_S3-Unnamed_3
Caption: supplemental Table S1
Genes (305): HLA-B, ITGB6, EIF2B1, SLK, PARN, SWAP70, GNG12, ZNF687, DSG2, NAE1, SLX9, WDR7, SCRIB, CIT, GALNS, SMAP1, YES1, NAA40, NAGA, ZDHHC5, STOM, ADAM17, TBC1D15, NVL, CDKL4, SEC61A1, PARP14, RBMS2, TAX1BP3, DDX60, PARP9, COA3, SSU72, DGKA, DNPEP, IFI27, SCD, HGH1, AIDA, PSMB9, HFE, CAV2, CD9, EPB41L5, FBXO17, CD151, RAP2B, AKAP8, SLC16A3, GPX2, LMO7, NT5E, GNAI2, CDCA5, LRRC1, SORL1, PPP1R18, SLC29A1, NDRG3, TAF9, LIN7C, TPBG, SH3BP1, ATP5PF, GNB2, SLC16A2, ABCC5, SLC16A1, FTH1, ISG20, SLC3A2, INTS11, GNA11, ZNFX1, POP4, MX2, PDLIM2, MIB1, EPHA2, ALCAM, RIC1, CRIP1, SLC4A7, ATP1B3, RABGGTA, CPM, CNTN1, TBCE, SAMD9, LENG8, NUTF2, ISG15, HPGD, UBFD1, SRP19, ITGA3, ZMAT2, LENG1, FKBP1A, METTL1, TXNL4A, EXTL2, MGAM, MINPP1, RBM27, BABAM2, TTYH3, CUTA, DPP9, COX7A2L, HLA-E, GNG5, CD47, LRP1, BST2, RBM26, COL18A1, IFIT5, NGLY1, COPS5, SAMHD1, ESRRA, NT5C3A, DFFA, PARP10, ADRM1, UBE2L6, ITGA2, CAV1, RFTN1, CAPS, TNFRSF12A, TAP2, PLSCR1, AMPD2, MUC5B, DNPH1, LLGL1, PSME3IP1, HERC5, FAF1, ABHD14B, GOLGA7, CCDC22, PTGR3, PTGFRN, HLA-C, PREP, RELL1, RBIS, STAT2, B2M, RND3, DTX3L, GNA13, TAPBP, PVR, DCPS, HLA-F, VAMP8, EIF2AK2, TAP1, CRIP2, PRKCA, PRRC2C, NT5DC1, LAP3, DUSP3, MASTL, TBCA, SERPINB6, CTNNB1, OAS2, AKR1B1, SPATS2L, GNB1, RAP1GDS1, RP2, PEBP1, COMMD4, TRIM25, CENPB, PCBD1, PIR, FN1, LAMA5, MX1, CALCOCO1, IFI35, ATP1B1, EPDR1, GNAS, MTCL1, ANXA3, COL12A1, SLC5A6, EHD4, VEZT, SP110, NECAP2, HEBP2, RNF213, SLC7A5, PNP, RRM2, ADAR, HRAS, VPS35L, CYB5A, NUDT5, ABCC4, AGL, DDAH1, IFIH1, IFIT1, IFIT2, ITGA5, UBE3C, HLA-A, NIBAN1, ADGRG1, PNPT1, SP100, PSMG1, CNP, PPP1R7, GRIPAP1, SLC1A5, CDK6, MOB4, NIT1, FRAS1, ICAM1, SBNO1, KIF22, MYADM, GNL3L, APOL2, MEPCE, LGALS3BP, SLC25A10, PTPN11, RANBP3, FARP1, MTAP, COX5A, GPC6, STMN2, POLR3B, NADK2, PARP12, SYNM, TFG, PTPN23, CIAO2A, PAF1, DPP3, STAU2, OASL, CARMIL1, NOLC1, IFIT3, ZMYM2, XAGE1A, TM4SF20, FAT1, GUK1, CDC42SE2, LPP, UBR1, MAD2L1, HSPG2, TPM1, PPIG, OAS1, OAS3, MYORG, DERA, RIGI, DNAJB14, ARHGEF10, IFITM3, SLC4A2, PIEZO1, ARF6, GALK1, DRG2, CHERP, SLC9A1, JAM3, PSMD9, EREG, RRP1B, SCAF8, SERPINE1, MTERF3, CD276, JUP, CAP2, STAT1, ATP1A1, NECTIN2, TJP1, EMC8, HELZ2

Column: 132733_2_supp_163421_pbc35x.xlsx-1_Becker_suppTableS6-Unnamed_35; 132733_2_supp_163421_pbc35x.xlsx-2_Becker_suppTableS6_clusters-Unnamed_14
Caption: supplemental Table S1
Genes (1649): RPL3, CSTF2, CCAR1, TSFM, RPL8, XRN2, FARSB, HNRNPC, SCCPDH, RPL13A, RBM12, GTF3C1, NHP2, CYB5B, NOP16, UBE4A, COPB1, NOL10, DDB1, FAT1, THOC6, PFKM, ALDH9A1, MSH2, PGM1, GFPT1, HNRNPH3, EHD1, NCAPD3, ERH, MRPL24, DDX21, APMAP, SLC3A2, CUL3, CD2AP, MRPS15, HSPA13, BYSL, OCIAD1, PDS5B, GPD2, TRMT6, MAPRE1, GNB1, ERLIN1, MTA2, MRPL12, API5, SQOR, PLAA, FKBP4, REEP5, PLOD3, PRKAR2A, PEPD, CSNK2A2, NUP98, TUBA1C, GLA, NDUFS7, DPM1, RDX, SEC63, KPNA6, RACGAP1, RPL23A, SOD1, HSP90B1, PUM3, RRBP1, OLA1, CACYBP, TMED10, RPS27L, RPA2, H4C1, SMC1A, CDC37, MYO18A, HDGFL2, RBBP7, CLPB, CAPZA1, KIF5B, SLTM, CCDC12, ACO1, DDX1, CENPF, PICALM, PSAT1, YBX3, LAP3, PABPC4, BLM, CCT5, TBL2, SLC39A14, DDX27, FKBP2, DDX23, HGS, KIAA2013, RPL14, MCM7, ELOB, DAG1, BCLAF1, SYNCRIP, TGOLN2, UBR4, RPL18, PSMA7, EEF1D, XRCC1, SDHA, MYH9, DYNC1I2, RAB14, NUP155, THOC2, XPO1, RRAS, PSMC1, PPA2, LAMB1, ERGIC1, CCDC124, PPIF, HMGB3, MYH10, NAA25, RBM22, SPATS2L, RTN4, TOP2A, G3BP1, CPOX, AGRN, SDHB, RPS21, NDUFS3, THOC5, DIS3, CTNNB1, MTA1, ACOT7, CSTF3, MRPL46, DDX17, MYG1, ITPR3, NQO1, EEA1, DLG1, ATP1A1, UFD1, GSPT1, SYNE1, SOD2, SEC24B, LMAN2, SEC61A1, CBX3, LARS1, CTTN, TCP1, SNRPA, MACF1, CHCHD3, DECR1, RALY, MARCKS, FAM120A, LGALS1, DNAJA2, RPL35A, FUBP3, SMC3, RPS27, UBA2, SQSTM1, ETHE1, HMGA1, SF3B1, NAMPT, ACTN4, PRKDC, DEK, PSMD13, NOL6, GPAA1, MSN, PGRMC1, KIF4A, LMAN2L, RPL12, RBM39, GNAI2, GADD45GIP1, CANX, CSE1L, SSRP1, SSR3, TXNL1, ATL3, PCBP2, LARP1, PGRMC2, MDN1, SMPD4, PRPF40A, RBM19, CTNNBL1, RAB1A, SGTA, UCHL5, METAP2, DRG1, EFTUD2, INTS1, VAPB, ACOT13, EIF6, NUP188, PLS1, HNRNPM, PTPRF, PDS5A, AP2M1, MRPL39, HM13, PABPC1, HRAS, LARP7, MCM6, SSR1, PI4KA, PAK2, ANXA7, RPL17, DCTN1, CRIP2, STMN1, DDX47, ABCE1, SNAP23, SCAMP3, RPS3, APLP2, GORASP2, EIF5, TOR1A, SCAMP2, VDAC3, STXBP3, MCM2, NRDC, CAD, LONP1, NDUFA9, RACK1, PSMD1, NSUN2, COX5A, CLIC1, CORO1B, GOLGB1, AHCTF1, HSP90AB1, IGF2BP1, SCRIB, ANXA11, SHMT2, DSG2, ADSS2, WARS1, VAT1, INA, MYO6, PPP1CB, ADAM10, CDC42, ERAP1, CSNK1A1, IARS1, CYCS, CAP1, RPS20, LAMP2, AK2, PAF1, VIRMA, CDC5L, KDM1A, SF3B2, CWC22, AGPS, MRPL22, MCM5, RPS15A, TST, COASY, ZNF326, YARS2, TFG, ANXA5, EXOSC7, GOT2, CDC42BPA, M6PR, EGFR, SLC2A1, SART1, DIDO1, DHX30, CAPNS1, PKM, RPS26, RECQL, LRPPRC, DARS1, SCO1, SAP18, MRTO4, PKN2, NUP93, U2SURP, SET, PIGS, MAP4, LMNA, LBR, RPS25, CYB5A, NDUFA12, PRKCSH, SLC39A7, SUCLG1, CALR, HSPE1, BAG6, ETFA, STOML2, DIMT1, MIF, COXFA4, GYG1, PRMT5, PCYOX1, NDUFA6, MT-CO2, GRSF1, AK4, BCCIP, HADHB, TSR1, AARS2, SUPT5H, FXR2, SNRNP70, FYCO1, SNX2, UBE2K, SERPINH1, ACACA, SWAP70, PGK1, ATP6AP2, HK1, HACL2, ERP44, CLTC, PDCD11, G3BP2, SUPT16H, HNRNPK, LNPEP, LDHB, POLA1, PSME4, TUFM, PIK3R4, HSPD1, TOP1, GSTP1, RPS23, FAM3C, GBA1, CERS2, MED12, USP39, FBL, MDH1, IRF2BP2, HADHA, KPNA4, NARS1, MRE11, SKIC2, ZNF638, RAP2B, MDH2, ACSL3, PRP4K, PES1, DNAJB1, IDE, PSMB3, NUP160, RPF2, TPD52, DNAJC9, PDAP1, MACROH2A1, PAFAH1B1, GFM1, KARS1, MRPL15, WDR1, TPP2, GALNT7, RPS5, SFN, SNRPD2, ELAVL1, DNM1L, NDUFB10, NCBP1, FAR1, LPCAT1, SMC2, UNC45A, MFN2, EIF2S1, ABCC4, NOP58, FAHD2A, NEDD8-MDP1, SRSF10, CHD1, SLC16A3, ACTR3, CPT1A, HTATSF1, ACTR2, CEBPZ, HNRNPU, GBF1, SGPL1, PON2, NOC2L, TMOD3, MPST, UGDH, SLC25A24, YBX1, ABCC1, PACSIN2, NCLN, PPP1CA, BAG2, SEPTIN7, PRDX3, POLR1B, UTP20, GATD3, POLR1G, RPLP1, LRRC59, RTN3, MAGOHB, EIF3I, SF1, FMR1, CELF1, NDUFA7, PRPF6, SRSF7, ATP5F1C, RAE1, TUBA4A, EMC1, SCP2, ERO1A, RAB5B, PITRM1, SMARCC2, EIF2S2, GDI2, EML4, NXF1, APEH, NOC3L, PCNA, IGF2BP3, UTRN, PYGB, GET3, ICMT, LIN7C, TPT1, ZW10, IMMT, PSMC6, LACTB2, GAPDH, NSF, ECH1, RNMT, RAB11A, PARN, SON, RBM8A, NOLC1, PSMA3, MCM4, LRP1, HSPA9, TXLNA, FECH, PRPF4, ALDOC, HEXA, RRP12, MANF, DNAJA3, MESD, NSUN5, PPIA, ANP32A, TMED4, FSCN1, GALNT2, RPS27A, YTHDF1, HYOU1, MRPL19, RUVBL2, PLIN3, TOMM22, ATP2A2, LAMA5, RCOR1, WASHC5, OSBPL8, RPL36, NDUFS2, PLS3, SPCS3, RPL13, EXOSC9, MTHFD2, VCL, SLC12A4, CLPTM1, P4HA2, EMG1, DECR2, TWF1, WBP11, RAD21, ACTN1, EMC7, ACSL1, SLC25A11, CHERP, VARS1, AARS1, EIF4E, MLEC, COPS3, PGAM5, MATR3, COPA, CAT, STT3A, NPTN, ATAD3B, PRDX4, GSR, RPS16, APEX1, ILF3, SSBP1, SFPQ, CCAR2, ME2, DNAJC10, MRPS5, PELP1, HACD3, SYMPK, RAB7A, MYADM, UTP25, POR, HDAC2, ATXN2L, EP400, U2AF2, GOPC, IARS2, RPL15, CYRIB, RAB2A, FUS, UQCRQ, PC, SPTAN1, SUPT6H, GPI, H3-7, ATAD3A, HUWE1, DLST, EIF2A, STAG2, PBXIP1, PSMD4, BUB3, DERL1, HDLBP, TLN1, SMARCA4, LRRFIP1, NIFK, HLA-A, AGK, ZC3H15, DDX56, SFXN1, USP10, TKT, POLE, SSR4, LRRC47, RPL23, PSMA6, SRRT, SNU13, AP1G1, ESYT1, CD151, RPS4X, CMTR1, TARS1, LMF2, LARS2, ALYREF, ECI1, YWHAG, CTNNA1, SUGP2, CCT8, BCAP31, COPS2, ARPC3, PTPN1, WDR11, SPPL2A, METAP1, IGF2R, NDUFAF3, CYFIP1, ASAH1, HNRNPA2B1, RAD23B, SCFD1, SEPTIN9, ITGA6, RPL21, S100A10, AHCYL1, PDCD6IP, PSMD8, CFL1, SRP68, DPF2, DNAJB6, DDOST, PNPT1, NUDT5, WDR3, H2BC5, HCFC1, IPO7, GLS, PNN, CLINT1, GEMIN5, NCKAP1, FGF2, H1-3, ARHGDIA, UBTF, KTN1, MRPL49, RPS6, CTBP1, ACAA2, TPM1, ELOVL5, RPS24, XPO5, ALDH4A1, DHX36, PDIA4, EIF3G, RPN2, ADRM1, DAZAP1, TPD52L2, CAPZA2, CYC1, GLB1, RFC1, PTGES3, FASN, HSPA5, TMEM33, SCAF8, H1-0, RCC2, TIMM44, SRP14, VPS35, PSMC2, UBXN4, NUP133, UQCRC2, MAK16, PVR, SUGT1, EXOSC2, FTSJ3, MRPS34, RPL11, EIF4H, ANP32B, GCN1, FKBP9, RAC1, MAN2A1, EPB41L2, SUMO2, HSPH1, TMED9, OTUB1, APP, NOP9, DLAT, CRTAP, CD44, NUCB2, RPS10, PTBP1, SRC, HSPA4, CKAP4, SPTLC1, GOLIM4, KIF23, ATP5F1A, UBR5, ALDH3A2, RNF40, HMGB2, PSMA2, PDE12, RPL29, SUN1, TRRAP, AIMP1, GAA, IDH3A, RETSAT, ACO2, LSS, ACADVL, OGT, NACA, SLC25A1, SERBP1, KDM5C, AP2B1, PSAP, HSDL2, ARHGAP1, MRPL38, NPM3, AP3D1, HMOX2, MYO1B, PSMD14, GAK, HEATR1, ADPGK, ASCC3, PPIB, CNDP2, TRIM4, LGALS3, SIN3A, IDH1, SLC4A2, IKBIP, ABCD3, NUP62, MAT2B, DDRGK1, PTBP3, TIMM50, USO1, SORD, ACTL6A, SNRNP40, SPTBN1, LIG3, EXOSC4, YWHAB, NME1, GTF3C3, CTSZ, LDHA, EHD2, CASK, SRRM1, PPP4R3A, TPI1, CYBA, LAMP1, NELFB, SRSF6, PEX14, CSDE1, PSMC4, BZW1, CCT6A, PDXK, SF3B4, POLR2B, TMPO, EXOSC10, RPL6, RBM12B, DHX37, MRPS35, GTPBP4, SLC16A1, HDGF, BAIAP2L1, SYNE2, MRPL17, WDR46, GNL2, MAN1B1, MAP1B, CAPRIN1, SUMF2, SRM, STX7, CFL2, ATP5PB, PYCR1, NCAPH, POFUT1, ATP1B3, FLNB, ECPAS, PRRC2C, STXBP2, TXNDC5, RPS9, NOP56, RRS1, TRAM1, NUDT21, OGDH, TCOF1, LDLR, MARCKSL1, POLRMT, HSD17B12, RAB8A, HSD17B4, RIF1, SLC25A5, PLOD2, ACLY, ARPC2, SNRPB2, GSTO1, MRPL58, DNAJC13, ETFB, CPNE3, LAMC1, DDX10, PDLIM5, FANCI, ARCN1, CTCF, COX20, PPIL1, DDX5, SPCS2, USP9X, UTP14A, TPR, TARDBP, ABHD11, VAPA, TUBB3, ZYX, PCBP1, ZNF207, RPL5, CLUH, COPB2, ABCF1, ADAM9, PUF60, ECE1, NUP214, RPL38, PLD3, COX6B1, RSL1D1, RBM28, TRAP1, SMARCC1, RAI14, KHDRBS1, TMEM245, RPL19, RPL22, MMUT, RPL24, HSPA6, FAF2, CNOT1, RRP8, PA2G4, EDC4, WDR36, NOP14, DDX39A, PRKAR1A, RNF213, DENR, RAP1B, PRPF3, SEC61B, STAU1, SAE1, HSP90AA1, SRSF1, STT3B, THOC1, EIF3A, GET4, AP2A1, CROCC, CNOT12, ACAT1, MAP4K4, DYNC1LI1, RPS15, TMED2, NAP1L1, PRMT1, PSMA4, PDHA1, RPSA, SMC4, TFAM, RBM14, SLC1A5, RBM25, RHOG, APRT, PPP1CC, RPL35, SMU1, GSTK1, BOP1, ACOT1, PPP2R5D, TCEA1, CLPP, APOL2, CTR9, TRIP12, TM9SF4, RAD50, SUCLG2, TBL3, DHX38, HNRNPF, TAGLN2, CORO1C, TBCB, MRPL16, PRPF31, MYH14, PCK2, NUMA1, ACTG1, STRN3, CAV1, SARNP, CCDC86, CHD8, EPHX1, H1-10, RPS18, NUP205, CHD4, MTHFD1, PSMB5, KPNB1, STK24, MTREX, UBXN1, SRSF3, SSB, PCM1, TRMT1L, GOLGA3, HP1BP3, DHX16, DDX52, GTF2I, AXL, ACOT9, RTCB, TOR1AIP1, ILF2, GLRX3, DNM2, YWHAQ, SLC25A6, ELAC2, CCT4, AP1M1, HDAC1, BAZ1B, RPL18A, RPS2, LTA4H, IQGAP1, SUCLA2, XRCC5, OPA1, TRIM25, PSPC1, RBM4, PIGT, SRP72, HEXB, EIF2AK2, CD47, NUP88, PPL, TIAL1, SNX12, GNS, NUCLEOLIN, AKAP9, CPD, EEF1A2, ATR, UTP4, MRPS22, GTF3C2, PARP1, KIF2A, KIDINS220, RANBP2, BTF3, USP14, DDX41, AHCY, PPAN, GMPS, GANAB, URB2, PTMA, IDH3G, PRRC2A, PSMA1, GRWD1, EIF4G1, CPSF6, SLC7A5, CTSA, NOP2, FLNC, SRSF2, EXOSC6, HNRNPUL1, TJP1, EIF2B4, TMED7, MYO1C, RPL36A, TMX2, EARS2, PDIA6, UBA6, RPS3A, HNRNPR, ACADM, DNAJC3, UGGT1, IQGAP2, POLD1, TXNRD1, ARPC1B, PGD, MRPS28, RPL9, NDUFB6, HSPA4L, U2AF1, PSMD7, SMCHD1, SLC25A3, NDUFV2, EHD4, SAFB2, GPRC5A, TPM3, ARPC4, RBM3, RPL7L1, CDK11B, SNW1, AP2A2, RUVBL1, DHX9, EXOSC3, SF3A1, CDK5RAP3, SEC22B, ATIC, GLYR1, RTTN, L2HGDH, NAP1L4, LLPH, MRPS23, TSLIG3B, DDX54, AQR, H1-4, PSIP1, PAICS, NCEH1, FXR1, NAXE, FEN1, P4HA1, AHNAK, TMEM43, TEX10, AP1B1, STRN, TFB2M, CNP, DDX46, SMARCA5, GGH, FH, RRM1, CCT2, HNRNPH2, EIF3D, IPO5, VIM, LASP1, NME2, PFKP, RPS13, BLVRB, USP5, POLR2A, GPS1, HNRNPL, NUP107, PRDX5, UQCRC1, DDX42, ALDH7A1, RHOT2, TRMT10C, TOMM70, GTF3C4, CTSC, HSPA2, TUBB4B, HNRNPH1, RPS28, CYB5R1, POLDIP2, HARS1, SLC25A12, TIMCC, SEC23A, PHB1, PSMB6, ATP6V0A1, EHBP1L1, MAT2A, RAB10, NPC1, FLOT1, CCT3, GNAS, MIA3, NUDC, TRMT61A, STAT1, TGM2, CPSF1, PRPF8, C1QBP, PDIA3, HNRNPDL, MTDH, CCT7, MED23, GIGYF2, VDAC1, LAS1L, THRAP3, ATP6V1A, LETM1, MRPL14, MIPEP, H1-5, PWP2, BRIX1, PLXNB2, HINT2, H2BC26, CCDC47, AHNAK2, AIMP2, SAMM50, POLR1A, VCP, TRA2A, IWS1, LMAN1, DIAPH1, SCARB2, MVP, NDUFS1, TXNDC12, AIFM1, B2M, RAB5C, RPL30, IDH2, CYB5R3, ATP5F1B, EIF5B, MYOF, NONO, CS, NPM1, OSBP, DARS2, ATL2, CTSB, LEO1, EMD, EIF3F, RPN1, RPL7, CEMIP2, SEC23B, SKIC8, SNRPD1, NOL11, RRP1B, STIP1, P3H1, DNAJA1, BAZ1A, ETF1, WDR18, MTCH2, PDHB, DHX15, AUP1, RPL28, MOV10, NMT1, CDK1, RNF20, CBX5, LMNB2, RFC4, RPS19, RAB3GAP2, RPL4, NIBAN2, TCERG1, EIF3J, LRBA, VDAC2, FLII, FN1, CPSF2, RAB18, GNL3, RAN, PTCD3, COX5B, SYNGR2, MRPL4, SLC33A1, RPF1, DLD, HKDC1, AP3M1, ATP5F1D, EWSR1, CTSD, DSP, RPL31, RCC1, BSG, DNMT1, SLC35E1, MAD1L1, ACIN1, NASP, MRPS2, UBA1, MRPL41, ALDH1B1, COPG1, COLGALT1, ABCF2, ACSL4, CPT2, FLNA, EIF3B, BASP1, COX4I1, RPS17, TRIP11, AHSA1, SLC30A7, SLC12A2, C8orf82, IK, TMEM165, ACAD9, WDR82, SEPTIN11, SNRPA1, RPL10A, PPP3CA, GNB2, RPA1, CUL4B, RPL7A, RNPS1, MRPS18B, POP1, FARSA, SNRNP200, CISD2, UBQLN1, IDH3B, CAPN1, SNRPE, NUP43, FABP5, SF3A3, MKI67, SDCBP, LEMD3, DDX50, CPSF7, ITGA3, RPL37A, HNRNPD, APOB, CARS1, DDX18, MRPL13, FUBP1, KPNA2, CMPK1, ITGB6, PPA1, VPS13C, RAB5A, PSMD3, TMTC3, EIF3H, EIF4G2, ATP5PO, HSPA8, TMX1, RDH13, TOP2B, ATP2B1, RARS1, GLG1, DYNLL1, DDX6, ATP6V1B2, ACBD3, NLN, TMX3, SRP54, HADH, SEC24C, EIF4A3, AKAP1, DST, URB1, PYGL, MBOAT7, HSPB1, MTHFD1L, PLEC, CDC42BPB, NUP210, ERP29, EIF4A1, SEC13, UTP15, IPO4, FTH1, PARK7, FASTKD4, EIF4B, TUBB, CPS1, CLTA, PLOD1, RDH11, STRAP, UBAP2L, G6PD, MOGS, SLIRP, MCU, DDX55, DHX29, CALU, PABPN1, SRPK1, DDX39B, NDUFV1, SND1, SUPV3L1, TAF15, GLUD1, DKC1, LUC7L3, AP3B1, KRT1, NCAPG, CRNKL1, ATP5MG, SLC25A13, AGL, EEF1B2, UPF1, MCCC2, PSMF1, SUMO1, CRYZ, ALDH18A1, RANGAP1, PSMC5, RPS7, CYP51A1, PRPF19, POLR1C, SRRM2, NPLOC4, TM9SF3, IQGAP3, RBBP4, CDC73, MYO5A, ESYT2, NHERF1, NPC2, CAND1, CDK12, PPIL4, BMS1, TFRC, AAAS, P4HB, NCAPD2, ZFR, SEC31A, RAB21, KRT19, ADNP, POLR2H, HSD17B10, SF3B3, GRPEL1, EPHA2, PNO1, MCM3, AFG3L2, GOLGA2, EEF1G, ITGAV, NUCB1, CLPX, SRSF11, SART3, USP7, CIT, GSS, NPEPPS, XRCC6, MYDGF, DNAJC8, ATP13A1, TXN, RHOA, ATP5PD, MRPS16, SNRPD3, H1-2, ALDH1A1, SEL1L, AGO2, OSBPL9, CKAP5, CAVIN1, RPL32, KRT18, CLIP1, TRIM28, YWHAZ, UFL1, RBMX, TWF2, PSMA5, CTNND1, ERMP1, RPL27, PSME1, CUL1, MSH6, ANXA1, RPS11, RPL10, ITGB1, IMPDH2, TNPO1, TRA2B, MYBBP1A, PHB2, ERLIN2, JUP, PFAS, GART, DNAJB11, PUS1, PSMC3, LARP4, PSMD2, VASP, EIF3L, NAA15, UGP2, NCSTN, PRPS1, CBR1, EPRS1, SYPL1, ADAR, CTPS1, OAT, HNRNPA3, SUB1, PHGDH, PRDX1, PNPO, RPS14, SF3A2, EZR, HSPG2, ALDOA, SRPRB, ANKFY1, ASPH, EBNA1BP2, DYNC1H1, NUP153, NT5E, RCN1, RPS12, HELLS, RAB6A, PRDX6, MYL6, TECR, PFN1, HIBADH, NAT10, SCAMP1, ENO1, KHSRP, PSMB1, HTRA2, LMNB1, YARS1, EEF2, RPL34, ATP1B1, RPS8, RPL27A, RALA, INTS3, TOMM40, CAPZB, FKBP3, LUC7L2, INF2, CAPN2, ITGA2, RPLP2, DDX24, HNRNPAB, SRSF9, RBM34, TPM4, HNRNPA0, ZC3HAV1
